Paper: PMC5915740
Gene lists read by software from the paper's tables and supplementary files (Rummagene). Names were converted to human gene symbols, whatever the organism studied; row order is not kept.

Column: mbo002183857st1.docx-0-Gene
Genes (20): APC, BRCA1, CDH1, CDKN2A, DAPK1, ESR1, FHIT, GSTP1, MGMT, MLH1, NEUROG1, PDLIM4, PTEN, RARB, RASSF1, RUNX3, SOCS1, TIMP3, TP73, VHL
